Paper: PMC5670244 (part 16 of 24)
Source: Rummagene, which extracts columns of genes from supplementary tables. Genes are given as human symbols even where the study used another organism, and not in the table's order.

Column: 41598_2017_15221_MOESM6_ESM.xlsx-GlattOut-Unnamed_153
Caption: The constructed network contained 21**5**  Supplementary Table 5
Genes (379): SNRPD3 SERINC1 UTP15 RCOR1 PKN2 SUN1 ZBTB34 JMJD8 RARA IMPDH1 ZDHHC5 EIF2B5 TADA2A RAB31 P2RY8 ZNF16 GPATCH2 MPHOSPH9 PRKCZ TTC14 NEK1 SULT1A1 PTMA MTA3 MCOLN1 SLC22A1 PIGW MKNK2 TIMM8A MAP2K4 TLR1 PHF20L1 NSMCE3 WDR26 DDX50 TXNL4B GMFG OXCT1 TOR1A NUP43 XPO6 TNFRSF12A ZNF438 PELO MAML1 UBE2W USP12 EXOC2 STX6 RPGRIP1L RPSA SDCBP SUMF2 RPL18 TMEM127 UBXN2B KIAA0319L TXLNG GRB2 MAPK13 ZNF585B SP4 STAT5B OAZ2 USP36 FRAT1 CSF2RB ZFP36L1 SKA2 TADA1 TSEN34 ZNF554 STARD9 SLC39A13 STK40 IFNGR2 DENND5A IVD PPP1R13B MCPH1 MOB3A SPAG9 NADK RASGRP4 GMIP PITPNA SMARCAL1 S1PR1 SLC12A6 VAPA TSHZ1 TRAP1 DDHD1 NUCKS1 NUP210 MAP3K4 HSPA6 DHRS12 UBN1 HNRNPK NEDD9 ZC3H4 ZFP3 ZNHIT3 CXCR1 NPTXR GTF3C3 TMUB2 TFE3 CSF3R PI4K2B SIRPG EVL TMEM106C PTBP3 MTA2 PCBP1 NUCB1 GAB2 RALB SLC41A3 STAT6 MRPL39 SELPLG MIMS1 USP4 IRAG1 WDR45 TRAM1 WAPL POGLUT3 PISD SNN FYTTD1 NDUFV1 COP1 NOTCH1 KMT5B MARK3 NAE1 MAP4K5 PAIP2 HINT3 HCLS1 POLG2 TCERG1 PRKD2 PPP3R1 SLC44A2 METAP1 MACO1 NT5C2 LRG1 SMARCAD1 PPM1M NCBP2 NDEL1 KIF27 PILRA GPSM3 DOK3 MAP4K4 VMP1 MARF1 KRAS RAD51B KDM5D PIP4K2B PDHX METTL14 MRPL35 ZNF133 TMEM167B TBC1D10B SLC22A15 DNAJC24 FTSJ3 XKR8 RASSF3 FAM174A RPS4Y1 NCBP1 SYK MNAT1 TAB2 SDAD1 POLDIP3 UBR2 ITGB1BP1 WAS IST1 EPS15L1 GPR141 MAP3K5 PTPN12 IPMK STAT4 RPS4X GRK6 YPEL3 UCKL1 TAGLN2 POP5 POMGNT1 RTTN PLCH2 SMCHD1 TRIM8 TMPO SLC25A44 LANCL1 NUP214 PPP1R10 RBMX POLR3E TMEM64 UST SMG5 USP32 FUNDC2 PRKCD GRAMD2B MMAB FBXO25 PREX1 TDP1 LIG1 NCSTN SERPINI1 ZRANB2 RYK MSL1 UBAP1 SCYL2 UBIAD1 MTX3 RINT1 CLIC1 ZNF34 PYCR3 IFNGR1 SLC6A6 YIPF1 PGD SAT1 ST6GAL1 PPM1A POLR3D TASOR PFKFB4 TBL1X UBE4B ZNF486 TCEAL3 TCEAL1 SIDT1 VTI1A DNTTIP1 PSMB3 LYRM2 KDM6B MRS2 UBR5 UHMK1 UTP20 PRKAR1A THOC2 JPT1 RPS6 ZER1 OSBPL2 TBC1D1 LTV1 GATC SNX4 KLHL21 KBTBD2 TET3 PLEKHG3 THUMPD1 ZNF592 SAMM50 ZNF639 MPZ RBMS1 PASK MINDY1 NOLC1 GLT1D1 LTB4R ZBTB40 NR1H2 SHOC2 NUP54 TOR1AIP1 NFAM1 RBPJ SLC25A26 SERPINH1 GGA3 UROS ZNF618 RGS14 RBM22 GGA2 PIBF1 DLG1 FUT7 RASSF2 ME2 KCNE3 OPTN PARP8 TP53INP1 EXTL3 MDC1 PRAG1 RAD51C WIPF2 PPP1R3B POLR1C MYO9A NPEPPS MBD6 ELAC2 RXRA RRM2B XYLT2 TAF10 PIK3R1 JDP2 ZNF10 GET1 MRPS30 PELI2 VEZF1 TBCEL ROCK1 VPS33B RHOG NCF2 UBAC1 NUMB LRPPRC IP6K1 ZNF175 DNAAF2 DOCK5 ZNF382 HPS4 MYO1F MAP1LC3A TRIM25 POLR2M GPAM NAT10 ZNF148 PDLIM7 ZSWIM6 MAEA TRIM59 LAMP1 TMEM209 PDE12 TRIP12 SLC26A2 EXOC8 MRPS27 MRPL19 ZFYVE16 IARS1 YIPF6 WIPI2 GABARAPL1 PCCA FOXJ2 FBXO38 STXBP2 FAABTP

Column: 41598_2017_15221_MOESM6_ESM.xlsx-GlattOut-Unnamed_155
Caption: The constructed network contained 21**5**  Supplementary Table 5
Genes (371): TNFRSF10C ZNF407 POLH PXK NUDT15 NCF4 TM2D2 GCA MAP4K4 PPP3CA GMPS USP32 PIK3CD DLG1 KIF13A GNB2 PIK3CG RBMS1 TCEAL3 TFE3 STAT3 IFNGR2 MRPL19 UBE2H KDM5B ELF2 ITGAX SP3 TTC39B SMG7 NUCLEOLIN RPL15 TRAP1 IGSF8 ZNF251 RPL18A YPEL5 PECAM1 MGRN1 PDHB TSEN54 TULP4 SH2B1 ZNF568 ZNF7 SHOC2 PGM1 MIDN POP5 TIMM8A SNN TAF12 GCLC MAPKAPK2 HSPA6 RIN3 POLR1B NDEL1 PPP4R1 GLT1D1 MLLT1 STX3 H2AZ1 SCML4 CNN2 YIPF3 NHS ZNF217 NUFIP1 OSBPL2 POP1 PPWD1 DEDD HIRIP3 HADH SERTAD3 ZNF687 MNAT1 IL1R1 TADA1 FCRL3 USP3 DPH2 ZNF587 TCEA1 SF3B3 PATZ1 MEX3C G2E3 FYCO1 DOK3 TMEM109 ZNF121 SRA1 QKI NEU1 SRSF3 UBE4A SDCBP BLTP3B MIIP TMEM25 MTMR3 SDAD1 MED24 TBC1D10B UBE2W UXS1 MTCH1 SLMAP NUP98 FAM120A LYRM7 SP2 RPS6KA1 RGS18 MRPS9 HSDL2 PHF12 SNX10 VMP1 PPP1CA SIPA1L1 USP9Y MBOAT7 ZNF20 TSR1 RPS7 UBA3 STX10 WWP1 MCCC2 NR1H2 ULK1 ORC5 LAMP2 SNRPD1 IFRD1 SLC19A1 PREX1 PGAP2 PROK2 TMEM161B USP38 NDC1 NOM1 CSNK1D ZMAT2 SSBP1 MRPL35 QTRT1 UTP20 PLAUR URM1 KAT6B ZNF267 GGT7 RBL1 RNF170 DNAJC27 SETDB2 RASGRP4 ORMDL3 ITPRIP MARS2 ZFAND3 ZDHHC18 MAPK13 MEGF9 PLEK GEMIN2 SLCO3A1 ME2 PPM1A TRPV2 TCTN3 USP19 LASP1 NUMB HLA-DPB1 VPS8 PTPRE EVL MRPL18 MRPL42 GTF3C3 KIFBP MRPL50 PPM1D PRR14 SAP30L SPI1 THBD NCAPD3 PPP1R15B PPP2CA RAB5A SMAD3 UBIAD1 ICAM3 DNAJC2 GPR160 RNF130 ZNF25 KRABD5 PTCD3 TBXAS1 YOD1 PPIL2 FNIP1 JADE2 FBXO38 PSMD13 PDCD11 WDFY3 PEDS1 DDHD2 SRPRA SESN1 MOB3A GMIP SKIL PDHX TALDO1 SIRPA EXOG TAF6L MAPK3 SETD1A F11R SKAP1 HACE1 OGFOD1 TCF19 SLC25A38 RPUSD4 KDM4B TLR2 SLC38A1 RNF149 TMEM71 PLPPR2 NIF3L1 NUP35 POLR1E DHTKD1 LRP10 FOXO3 TLR4 OSGIN2 ELP1 GABARAPL2 SEMA4A SACS PPP1R16B FBXO25 OAZ2 RXYLT1 MAML1 BUD23 USHBP1 ZNF607 REPS2 RNF181 VPS33B SVIL MSN PIP4P2 TOP1 NOP56 F2RL1 GPN1 KAT2A SNRPC TNFRSF1B MAN2B2 KLF6 NFAM1 FAF1 PXN ZNF283 GTPBP4 ZNF117 KDM6B POLA1 TSEN34 SMYD5 UBA1 VASP PLEKHO2 MBNL3 LRTOMT PLEKHG3 HSD17B11 ZNF319 IRAG1 RTN4 TLE4 YPEL2 PTPRJ TCP11L2 TAB3 IQGAP1 MYEF2 ZBTB48 GAB1 NIN COP1 GRAMD2B SLC25A32 WWC3 UBR2 USP21 TMEM154 FAM53C LSM10 UBE2B RHOB NLRC3 NEMP2 TMEM116 SLC45A4 DDX39A PER2 LIMA1 ATOSB TNNI2 NSMCE3 PHTF1 OSBPL8 PRKCB VPS13A GOSR2 SUSD6 VTI1A NDUFA9 HNRNPH2 CXCR2 NIT2 PDIK1L ZNF507 SEPHS1 MTMR6 PHC2 MAPK1 MSL1 PACSIN2 ZNF195 UBE2Q2 SLC7A11 PCMTD1 EXOSC9 SLU7 GAPVD1 UBXN2B PPP4C SSH2 RBM22 NUAK2 PPT2 TMEM156 KRIT1 PLEKHA1 PPFIA1 RASSF3 RXRA MXD1 PRPF19 WBP4 ZMAT1 KCMF1

Column: 41598_2017_15221_MOESM6_ESM.xlsx-GlattOut-Unnamed_157
Caption: The constructed network contained 21**5**  Supplementary Table 5
Genes (361): MRPS14 TOP3A VMP1 DGCR2 STAT3 GOSR2 MPZ MAPKAP1 GAB2 SNRPD1 SH2D1A ZNF34 MAPK1 MIEF1 HAUS3 RWDD2A PEX3 WIPI1 MSTO1 MEGF9 PRKAR1A MCTP2 POLE DROSHA RUFY2 ZNF251 TMEM25 TMEM214 PALS1 TELO2 MRPS31 PHC2 VASP ZNF320 RPSA GPCPD1 ITCH MLLT1 PCGF6 EMG1 ZNF75A TMEM164 NDEL1 PIP4P2 PELI1 RBM41 PDCD10 DPF2 MRPS27 ZNF681 LRIG1 WDR89 PKN2 KDM6B MAK16 SOD2 OTUD5 NECAB2 SCMH1 XPNPEP1 PREX1 SESN1 MAPKAPK5 TTC39B GPR107 ZEB1 MACO1 SUPT4H1 NOP2 MED24 PACSIN2 NUP43 TFE3 PAQR3 MIDN ZNF420 MRPS16 RBM28 DDX3X SLC6A6 COP1 PAK1 ZAP70 PHKA2 KRIT1 TMEM41A EXOSC10 LBR RIT1 GDAP1 SLC35F5 FHIP2A MBLAC2 VPS13A MANSC1 ZNF384 MRPL1 PIBF1 NUAK2 SMARCAL1 UBAC1 SYNCRIP TOPORS SEC14L1 PPM1D FGR SAMM50 OXSR1 UBFD1 TMEM131L RAB10 NOP58 MDH1 IGF2R GFM1 NLRP1 USP9X ITGB7 DNAJC24 H3-3B UTP14A TMEM134 TRIM37 RPS15 MRPL32 TNFRSF1B SPATA2 TSG101 COG2 VCPIP1 FLI1 MTAP ZNF354C PIK3R5 RNF111 PXN MTG2 PREPL GNAI2 VWA5B1 PCCA PPP4R2 TGOLN2 ST6GALNAC2 MAP3K3 PYGL USP32 IFNAR1 MCOLN1 DDX47 SLC7A6 SCAI ITPRIP RBM17 SLC25A32 TRIP12 SNX13 MALT1 WBP2 SKA2 NECAP1 GIT2 PTK2B PPM1K GOLGA2 MXD1 PPA1 SORL1 ZC3H11A ZNF80 TOMM70 GCA MTX3 NUP88 PPP3CC GUF1 TMEM126A PDZD11 PLCG1 MTF1 UHMK1 SLAMF6 CXCR1 FUBP1 OS9 EIPR1 TSHZ1 PDLIM7 OXCT1 FAF1 TASOR USP47 TMEM167B PRDX5 ROPN1L GNPDA2 DCAF1 GRB2 NPEPPS MED9 PRRC2A RAD51C NIT2 FTSJ1 ZNF263 URGCP UBR2 RAF1 SNX10 USP13 PRPF39 RRP1B RNF115 KIAA0232 YTHDF3 CSTF3 LIN9 RALB VAPA ZNF691 ZNF486 ZNF710 TAF9 SRSF7 MTCH1 ZNF267 FAM120AOS RPF1 MTA2 TAF7 SNRPF DIP2B DRAM1 IL17RA PRKCH GMIP IFITM2 PRCP DNM2 GGCT SYK NUP54 FCGRT NDUFA5 MTBP RHOT1 SEMA4F PLPPR2 FAM53C THUMPD1 DNAJC2 HSDL2 IL1R2 LPXN PPP1R3E LASP1 PTPRE NUCLEOLIN RXYLT1 SRRD OSBPL2 SLF2 ZFAND5 LSG1 PELI2 TREM1 TMEM127 SIRPB1 SUSD6 MYO9A SPAG9 KCNJ15 YKT6 N4BP1 UGGT1 NOP56 UBL4A WDR26 PPP1R15B SHOC2 RPL35 PHF21A YIPF1 TDRD3 MSN GTF2H3 ZDHHC18 RAB11FIP1 MYD88 SLC12A6 SMARCAD1 LRP10 OSTM1 SMG7 THOC5 SNAP23 RNF145 TBC1D3 SPRY3 MNDA HMGCR QPCT NUMB RTN4IP1 ZBTB24 KCMF1 MRPS9 PPP1CB POLR3A RASSF2 STAT6 PIK3CG TNFRSF1A TGFBRAP1 NOC3L RGS2 TIMP2 RAD50 PLEKHG2 TCERG1 STX11 SEPSECS RALBP1 SLU7 ZFAND3 PYM1 MINDY1 SMPD4 PURA MTO1 LAMP2 DPY19L4 UBAP2 PPAT SLC25A6 SYNJ1 RC3H1 LIMK2 HAUS6 SCML4 NME2 CXCR4 PLIN3 MOB3A TYW3 GMFG USP11 SLC9D1 NFAM1 KCNE3 WDR47 PPP1R12B MACROH2A1 UBE2W DENND10 PTAFR MMAA GRK6 SH2D3A WAS UBE2N

Column: 41598_2017_15221_MOESM6_ESM.xlsx-GlattOut-Unnamed_159
Caption: The constructed network contained 21**5**  Supplementary Table 5
Genes (376): WDR43 SNN GTF3C3 PRKAR1A LY9 UNC119 RTN4 CXorf38 MKRN1 SP110 SNRNP40 MSH2 PHF6 RAP1GDS1 ZEB1 DENND10 LAT2 VASP RIT1 NAA15 RAPGEFL1 HAL WAS NCF2 ST6GALNAC2 ZNF614 GPR141 USP4 GABARAPL2 DCAF1 RNF130 DYSF TYW1 MCOLN1 TMEM167B TMEM43 SLC35A2 NOP58 SMPD4 ZNF510 KIDINS220 RMND5A VNN1 RPP38 RAB36 ZFAND3 ILF3 ZNF587 SP1 PBX2 NFX1 FAABTP RAB27A TFRC TIMM44 NOC3L SNRPB MAST3 OGFOD1 PDIK1L LPAR2 PLAC8 ZSCAN21 VPS52 MKNK2 TADA2B NNT PRDM15 UBE2Q2 LANCL1 RAB33B UFL1 PSEN1 UBB PHF12 EXOSC2 KCNJ15 FGD3 PLPPR2 ZNF227 SOD2 MRPL9 OAZ2 PLXDC2 GNAI3 PITRM1 FAM20B PAIP2 TUBA1A XRCC4 ZNF354A ITPRID2 METTL16 PELI2 SDCBP GALNT4 MMAA MTMR3 SLC26A11 SLC12A6 XPO4 UBAP1 SREK1IP1 ST8SIA4 ZNF117 MNDA THAP12 SLC19A1 INO80 KIAA0319L PIP4P2 PRKACB KDM6A MTMR10 ZFY DOK3 TDRD3 CYRIA PGAP3 MAP7D3 STX3 NPL SIRPB1 POLR3H MKS1 SETDB1 SNAPC5 SHPRH RAB5B GOLGA2 RWDD1 DNTTIP1 SNRPC S1PR4 RAB11A IP6K1 TFB2M YTHDF3 KDM7A PACSIN2 DGCR8 PIGP ITPA NIN SPTBN1 SELL SLC7A11 RHOG ENOPH1 PIK3CD MOCS2 RAF1 FOSL2 RAB35 OSBPL11 LTV1 RAB2A PRELID1 TALDO1 STXBP2 DDX55 SLC14A1 URGCP USP32 RAB11FIP1 LTBR HADH GDE1 PARP2 PPP1R12A MRPS7 TREML2 RNF145 RNF111 MYO1F DOK1 LRRC25 FURIN TOE1 HNRNPK WIPF2 PFDN1 METTL2A YPEL5 REM2 SPRN ZNF573 MRPL3 PHF23 NPM1 WDR26 RBM41 POLD2 URM1 MRPL19 HCK NSMCE3 NUMB TMEM11 TMEM33 PSMD14 PINX1 KIAA0232 GPATCH2 SSB SNX4 GTPBP4 ZNF3 PAK2 TCEA1 MAML1 MAML3 LGALSL UTP25 ZNF486 MMP25 NUP98 KIF13A LASP1 ZNF607 TLE4 PXN TAF4B CTBP2 ZNF217 NADK PTBP3 PPP3CC PRPF39 KDM1A MTHFD1 GIT2 POLR3C RNF167 NOL6 SLC36A1 WDR46 TLR8 KDM6B STRN4 PDCD11 KDM5D PSME3 TRAPPC8 YARS2 MAPKAPK2 NOP2 WDR11 HEMK1 OTUD6B YARS1 PRKACA SNAP23 STARD5 TTN ZNF41 MTCH1 TM6SF1 PRKCD CYB5R4 TIMP2 HTATIP2 WBP2 OS9 NRBF2 ZC4H2 SCAF11 ZBTB33 DROSHA TG SIGIRR SDR42E1 FCGRT TNFRSF1A ZC3H7A PDCL3 TOGARAM1 TLE3 P2RY13 LILRB5 NDC1 VMP1 THUMPD1 RILPL1 HCFC2 NAA35 GTF2H4 H3-3B RYK TRDMT1 GUF1 ZNF84 ZDHHC18 NFAM1 RBM19 TMEM64 SNRPD3 IL1R1 NOTCH1 PTCD2 IRAG1 GNPDA2 LRTOMT MEGF9 PPM1D PPM1A MARK2 MAPKAPK5 WWP1 GNAI2 PINK1 IMMP1L MRPS17 GPANK1 TNIK RNF146 ULK1 VNN2 TP53BP2 SYK PREX1 PDLIM7 P2RY8 RAD51C ZNF26 IKBIP PTPRJ HCLS1 SPAG9 TIPE2 TGS1 GRB2 USP53 XPR1 TTC12 SLA MRPL35 TOP1 LRP10 SH3YL1 WDFY3 FAM174A NEDD9 TBXAS1 XRCC5 PFKFB4 PHF21A DIS3L2 SFXN1 TRIOBP RCOR1 FLI1 RC3H1 PAF1 TARBP1 GGA3 SH3BP2 PPP3R1 MIEF1 TMX2 TSPAN5 NCOA2 MAP3K5 ZNF18 MSL1 IFNAR1 NDUFV1 TBC1D15 COIL USP11 RBMX SETDB2 VPS41 ZC3H8 GABARAPL1 GIMAP7

Column: 41598_2017_15221_MOESM6_ESM.xlsx-GlattOut-Unnamed_161
Caption: The constructed network contained 21**5**  Supplementary Table 5
Genes (354): RAB5C HSD17B11 WBP2 ZSWIM6 TNFSF14 PPP1R16B MCCC1 MAB21L3 SNRPG METTL13 LMTK2 TMCC3 SIGLEC9 NOC3L WWP2 TMX4 MRPL3 ZNF395 NINJ2 NRBF2 TASOR NCSTN SORL1 MAP1LC3B2 SPOPL GRB2 PTCH1 SPTBN5 POR NAE1 TBC1D1 MKS1 MBOAT7 SAP30BP MRPS35 WAPL ZNF680 POLR3H MRPL35 MOB3A DNAJA3 ZNF146 CUL5 SPEF2 TNFRSF1A WWC3 TRPC4AP OSGEPL1 DAZAP2 SETDB2 H2AZ1 GFER DPF2 DHX30 SLAIN1 SSH2 NCF2 MSMO1 SP1 ZBTB41 TLR2 SNX18 WASHC4 UBE2H ZNHIT6 PNMA1 SMPD4 USP9X WAS TPP2 NSMCE3 GUF1 G3BP1 PCBP1 H2AC18 GBA1 PAFAH1B2 MYO1F PRMT3 UPF1 PISD ZNF414 FLOT2 PYGL PHC2 MBD6 PRR13 TNFRSF1B COX10 HSBP1 LRRC8C IL6R SSBP1 PRKACB DIMT1 NKRF GLMN KDM1A YIPF3 MTMR6 UBE2A PACSIN2 MRPL42 STK40 PSTPIP1 TAF9B TP53INP1 RASGRP4 SH2D3A VPS4B UNC119 MARK2 TNFSF10 TIMM21 PPP4R1 YPEL5 PXN UBE2G2 PIGW FAM20B ZNF776 TFE3 SIDT1 PILRA FMNL1 ZNF586 THOC2 STAU1 OTUD3 ZNF106 LRRC4 NPEPPS MAML1 MIDN UROD PCBP4 PHF2 HNRNPR ZFYVE19 RNF125 TRMT5 NUAK2 GPR160 PSAP NOP56 N4BP2 NUP205 SLC15A3 RAB2A XPO6 TYW3 SRRD SPTLC1 GRK6 SEC14L1 MRPL19 HAUS2 HEATR5B TRIM16 PPM1A TM9SF1 ZBTB35 NGRN MNAT1 MSL1 IRAG1 ZNF30 YIPF1 UBR2 MAP2K3 TFAP4 TENT4A CYB5R4 TNRC18 SDR39U1 THRAP3 TOR1AIP1 EDEM2 UBE2B MAFG OSBPL8 RAD51B SQOR KIF13A PDXDC1 GSK3B PIGU SLC25A32 MXD1 KIF5B RCN3 UFM1 CDC50A EP300 PLXNC1 LIN54 ZNF253 RAD1 RP2 STXBP4 LYSMD4 ZBTB34 TNFRSF10C IFRD1 ZNF525 GOPC MAP4K4 PPM1B NOL11 SMG7 EGLN2 FGD3 SNRPD2 MIMS1 RAB1B ZNF691 SLC12A6 LRG1 RAB3D SPPL2A SH3BP2 MTFMT HBP1 OSBPL2 USP9Y LASP1 PRKCD RIC8B SPG11 RCOR1 SUSD6 SMNDC1 TDP2 PDLIM7 GABARAPL2 WDR43 PDPK1 SLC41A3 INPP5A ILKAP RAF1 HCK TCEAL8 RNF130 PTCD3 PSME3 MMADHC ICE2 NUMB TALDO1 NVL UBP1 TMBIM1 MBNL3 SLC9A1 PELI2 MSN ST6GAL1 TLE4 IL1R1 WDFY3 KDM6B DYSF RGS14 TIMELESS RNF121 RAB21 ZWILCH POLR1C VMP1 LRFN1 VTI1A GMIP ZNF200 FAABTP RNF111 MAP3K4 MTRR YWHAB PTGR3 GPN1 NFE2 PLRG1 SLC6A6 RPS19 NLRP12 PCNX1 GLOD4 TIGD2 HM13 HCAR2 NCF4 GNB2 EIF2B5 PRKACA EHBP1L1 NR2C1 SMCHD1 USP32 METTL16 TSPAN31 DENND4C SLC16A7 PPM1F LSG1 PNRC1 STXBP2 PTEN MTMR4 DOP1A CYRIB PLIN3 PTPMT1 PPP3CA RNF40 PHF20L1 PINK1 OPTN MTA2 FOXO3 UAP1 ZNF644 RNF24 IQSEC1 NEK7 ITSN2 MACO1 IP6K1 SIPA1L1 IFNGR2 NBAS PHF12 MTMR3 TRAF1 KLF6 S100A6 SRP68 ZBTB5 RAB11FIP1 HIRIP3 IL18RAP RABGEF1 PIK3CD MFSD6 RXRA KLHL2 MAST3 USP36 OGA RER1 PCID2 HADH KIAA0319L RNF149

Column: 41598_2017_15221_MOESM6_ESM.xlsx-GlattOut-Unnamed_163
Caption: The constructed network contained 21**5**  Supplementary Table 5
Genes (351): NF2 NUP107 PITPNA TIPE2 PLEKHG2 PRKAR1A LILRA2 MAGEH1 RER1 LRP10 TLR4 ZNF594 SKA2 ZNF674 OAZ2 HACL1 PTPN12 MTRR THUMPD1 IFRD2 MINPP1 DYSF TMBIM1 VPS4B WDR26 QTMAN PFKFB4 LAMP2 UBE2O PSEN1 PSTPIP1 PPIP5K1 RABIF UBN1 SIGLEC9 PHF2 WDR74 GLOD4 MRPS17 STAU1 NAA25 STAT3 HPS5 QRSL1 SIKE1 ST3GAL2 MDH1 TSLIG3B YIPF4 TIGD2 PIGH SP3 REPS2 RIOK1 NUP43 MCCC1 PPP1R13B PHC2 RAD23B ZZZ3 STRN4 QPCT PMPCB ZNF800 ZNF232 UHRF2 PDCD10 PPM1D ZC4H2 GRAMD1A PLXDC2 WDFY3 IFT54 SPEN TREM1 ZNF148 MTDH RNASET2 ZNF765 ZRANB1 TMEM161B WDR43 H1-2 YIPF6 MAEA PACSIN2 ZNRD2 TP53RK UBE4B SOD1 SOD2 COX11 SCP2 PRPF39 MXD3 SIAH2 EIF2AK3 GPATCH2 GIMAP1 TRAP1 STX3 PREX1 TBL1X SPAG9 NCOA1 SBNO2 PTPRC ZNF428 DLG1 USP19 MTCH1 RFC1 GDE1 RAB5B NOLC1 ZNF786 NEK1 RNF130 EIF2B5 TIRAP FAM53C PKN2 PRKCQ ZNF22 TRAF3IP3 IPO9 NR2C1 YIPF3 UBE2W PINX1 PRPS1 PRR13 YY1AP1 OS9 ENTPD1 TMEM164 TMEM97 IRF2BPL MTMR10 RNF125 RNF111 STX10 TNPO3 SLAIN1 RALGAPA2 YWHAZ ZNF17 MRPL19 MME KPNB1 PNMA1 RPLP0 TLK2 ZNF320 PPP1R15B ELAC1 HADH S100A9 FKBP3 LSP1 MCCC2 ZNF3 WDFY4 MSTO1 POFUT1 MRPS27 SOS2 SERTAD3 UBE4A RNF145 USP54 PBX2 RALGAPA1 KIF22 NCF2 WBP2 PURA KDM6A ULK1 MSL1 IP6K1 OGFOD1 TMEM140 DAZAP2 TMEM120A NDEL1 NEU1 SUMO1 DHX8 NAE1 USP9X SLC30A4 IQGAP1 ERGIC1 TMEM106C INTS2 SSBP4 MAPK14 PGAM5 TCEAL8 PAK1 PLRG1 PHF12 MGAT4A TLE4 PAM RAD51C PELI2 SUPT3H HNRNPDL DCP2 PTPRCAP ZBTB41 SLAMF6 GNB2 RAB3D RAD21 MRPS30 MCM3 VNN2 TTC14 SNU13 MXD1 SLC25A26 GLS PPP4R2 TMEM33 GSPT1 TPRG1L PCIF1 RBM17 RPAIN SLC7A6OS TARS3 ZNF117 MGA MBOAT7 SUCLA2 TNFRSF1A SDCBP GTF2H5 KIF13A TMEM81 FMNL1 ZFP90 SSRP1 PTPDC1 HK3 NOM1 YEATS4 UBIAD1 MAP1LC3A RAB31 RNF146 ZFYVE16 TM9SF1 TRIM37 PACS1 SEC22C KPNA4 MARK2 EI24 PHF14 CYRIB PRR14 GSS HCFC2 PNO1 RALBP1 NLRP12 H3-3B RASSF2 NOP58 FOSL2 MAK KRT23 GLT1D1 NT5C2 NNT RAB7A TTLL1 NUP205 GNPDA2 YTHDF3 LASP1 TRAM1 RAB4B RABL3 PPP1R12A SUSD6 SCOC SMPD4 DGCR2 SNRPC MNDA SLC25A38 RAB27A FAM91A1 IL6R HLA-E RPS29 SLC25A19 RCC1L XPO6 TSG101 NDC1 STK40 SP1 LSG1 PTCD3 FUBP1 NUCLEOLIN IKBIP NAA38 SLC6A6 USP28 SMARCAD1 ZNF438 MYO1F WDR46 CWC27 SEC23A MAGEE1 UBE3A UNC119 MTHFS MRPS23 POLR2M KDM7A ZNF487 RTN3 HSD17B11 ZNF384 RXRA GMIP RPP38 HCLS1 MOB3A SYNGAP1 SPAST FANCC TFE3 IL1RN PHTF2 MIMS1 TRIM59 XRCC4 FPR1 LMBRD1 DNAJB6 PRCP

Column: 41598_2017_15221_MOESM6_ESM.xlsx-GlattOut-Unnamed_165
Caption: The constructed network contained 21**5**  Supplementary Table 5
Genes (341): LRP10 SH3GLB1 NVL PHF23 STXBP2 USPL1 ZCCHC17 ZAP70 RAD51C H2AZ1 MAPK13 SPAG16 NOL10 YIPF3 DIP2B SLC71A1 SBF2 TMCO4 NCF2 YTHDC2 TOR1A MCCC2 TMEM237 ZMYND11 PHC2 NEDD9 TMEM97 DCAF12 UBE2W MAPKAPK5 KIF22 PPP1R3B CROT ZNF354A ZNF486 DPH2 CYB5B PIGY ZBTB5 GPR108 GRK6 KLHL2 HMG20A RGS18 UBR2 SLC39A8 NUP133 FCGRT RAB27A SYNJ1 PPP1R12A UBE2Q2 PXN ZNF416 WDR20 ETS2 TNFSF14 SPAG9 MTA2 ITSN2 RYBP HCK SLAIN1 SPOPL FKBP1A TUBA1A HSF2 NDEL1 ELMO1 TMEM14B TRPV2 H2AC18 PWP1 PIBF1 ZNF227 MTFMT SP3 NADK PPP1R15A STK39 NIN ZNF512B SCP2 UBA1 RYK NUMB NUP88 ZNF181 HEBP2 SLC12A2 POR PAM MRTFB GNA13 MCCC1 IQSEC1 VPS33B PGM2 RAF1 RPS7 NAA15 STX3 SH2B2 OSBPL11 ZNF263 TBK1 SLAMF6 YPEL5 SERPINH1 ELL DGKE PA2G4 SP1 MGAM STAU1 RAB21 NOP58 SSB TNFSF10 PNRC1 MAML1 PMPCB MACO1 NEU1 TM6SF1 SPART SLC38A1 TGFA NDUFAF4 PDCL3 SURF2 FOXO4 STK25 MOB4 PPP1R8 MRPS27 PPT2 WDR46 FOSL2 PRR3 DDB2 TMEM127 GPATCH2 RAD23A FBXO21 IPO9 PNN MTX2 ZMPSTE24 MOB3A ZZZ3 SART3 RBM47 ECE1 GOLGA4 RASGRP4 GTF3C3 TNFRSF1A VPS4B WDR75 TBL1X RALGAPA1 RFC4 RAB7A UBXN2B SMARCAL1 TRIM68 PRPF39 ZNF614 FTSJ1 RNF167 RBM22 STAT3 RAP2C MANBA ILKAP RALBP1 RPAIN PLXNC1 GLT1D1 MAP3K3 METTL17 ZNF485 POLE3 PHC1 ZNF696 TUFT1 ELP3 FAR1 RGL2 TMEM18 NAE1 MAEA ADGRE3 WAC RARS1 GATC RXYLT1 MSH2 IFFO2 PARP15 PVRIG SMCHD1 SNX3 NRBF2 RPL15 SIDT1 ZBTB34 LBR MRRF WDR3 TSC2 TMEM192 SF3B3 RAB5B SETD1B PSMB3 ZNF225 SLC19A1 MRPS21 TOPORS MAP3K5 USP14 N4BP1 LAMP2 TRAP1 TCEAL1 SVIL HCLS1 FBRS PRKACA WSB1 NIPBL ICE2 WWP2 WNT10B SLC15A3 RSBN1L SNRPD1 HSPA9 NR3C1 ERGIC1 SVIP GNAI2 ZNF846 SDCBP RIPOR2 MME SERINC1 S100P TMEM86B STAMBPL1 TIMM21 H3-3B MAP2K4 PAK2 ZNF420 GNB2 NFAM1 TRMT1L MED18 MTLN KIF5B PHTF2 STAG2 FCGR2A TXNDC17 UPF2 NPL ZNF267 METAP2 SSH2 PHOSPHO1 WDR11 PWP2 HEATR1 IL6R TUBGCP4 RABGEF1 PINX1 XIAP PPP3CC YIPF1 SPEF2 NUP98 PHF12 RANBP1 TSLIG3A IL1R1 FKBP8 RXRA ZC3H7A LPAR2 UPF3B DNAJB12 SYF2 ZNF529 TMX3 IP6K1 TBCEL ZDHHC18 HLCS JMJD4 TPD52L2 WDTC1 RBM28 YES1 IRS2 PTCD3 GOLGA2 PHB2 PBX2 ORC6 MRPL3 WDPCP PLRG1 HLTF GTF2B RNF149 USP9Y LTBP2 PPM1A HAL RHOG MIER3 SH3YL1 RAB36 STX11 QSOX2 LTBR KLHL21 RABL3 PSEN1 TBC1D10B LAT2 MYO1F TBC1D1 OSBPL2 RABGGTB MTMR6 MPZL3

Column: 41598_2017_15221_MOESM6_ESM.xlsx-GlattOut-Unnamed_167
Caption: The constructed network contained 21**5**  Supplementary Table 5
Genes (343): PREX1 HECA LILRA2 WIPF2 RRM2B NOP56 RABL3 GAB2 PARP15 NAA25 WAC EIF2B5 RUNX2 LASP1 TOR1AIP1 PHF21A SLC15A3 PDSS2 GUF1 PAK2 RBM22 SPAG9 RGS14 IER3IP1 VPS13A MYO9B RFX1 MARK2 RTN4IP1 PITRM1 SVIL PNPLA2 IRAG1 NRBF2 SSBP1 ZNF420 IQSEC1 RCOR1 PSMG3 DCP1B MAPK3 ZNF512B RAB3D PHF20L1 NUP133 XKR8 TADA1 FMNL1 ZBTB4 RAB8B PRKCQ PRPF39 RAF1 TUBGCP3 ZFP62 FCGRT ITPRIP TBCEL TMEM115 ENOPH1 VPS4B POLR2K SLC25A32 NRDC GTPBP4 MORC3 RALY FAM91A1 TTC39B DMAP1 PI4K2B SHQ1 UBAC1 MYO1F PARP1 STAT6 DCTN5 SRGN DDIT3 NCLN FPR1 SIRPA SLC25A38 RAB2B RPS6KA5 ZNF691 PXN PPP1R21 SNRPD2 UBXN2B METTL5 STK25 HMGN3 CRY1 SDCBP TSC22D4 TXNL4B ZMYM3 WDR5B UBE2W RPUSD4 NIPBL KLHL8 TRMT1 RASSF2 OXCT1 VRK3 MBOAT7 UROS GOSR2 NFIL3 ELP4 ZNF253 IL6R PROSER1 SPIN3 TREM1 PLIN2 H2AC6 ZNF641 KIAA0232 RHOG REM2 HNRNPA3 NUP98 GNB2 GOPC MOSPD2 RECK NOB1 MTR PLXNC1 FBXO31 WWP2 SPOPL LTV1 NCF2 TMEM109 NBR1 SMYD5 TK2 SCAP TOMM70 MAP4K4 S100A6 NUCLEOLIN SKAP2 MTHFS MTIF2 MAP3K12 MED18 PPM1K GNAI3 TBC1D30 VPS41 GORAB TCF20 TPD52L2 ZNF76 PCTP RAB7A ZNF175 PWP2 NUAK2 DPH3 SEMA4B KANSL3 MAPK13 SIT1 KLF12 ZDHHC21 XPO6 MAPK1 RALBP1 POLR2E MCCC2 ZNF267 IMP3 IQGAP1 YPEL1 BLTP3B WDR26 SP140L ZNF607 HEATR6 HCLS1 NDEL1 RAB35 SH3BP5L TSEN34 RIT1 SLC35E1 POLR3A DNAJC16 SH3KBP1 SNAP23 LRRC4 IFNGR1 TOP1 KPNB1 RASGRP1 ELMO1 RNF167 MAPK9 SPTLC1 PTBP3 ST6GALNAC2 OR52K2 ZDHHC4 TAF12 NAA40 URGCP MRS2 PPIF ZNF571 NAPEPLD GPR108 ZNF552 UTP15 MAP3K5 ZNF148 TAF4B ETS2 UHRF2 STRN4 JPT1 UTP20 FBXO25 GPR27 NCF4 METAP1 MTMR10 IFT80 YPEL5 STX3 PHF19 PTPRJ MLX IPO9 NUP205 MOCS2 ZMYM2 SUN2 ZBTB9 S100P ZNF592 TMEM91 PELI2 TRIM44 ETV6 SUPT4H1 ZFYVE16 NOC3L ZNF260 NEK1 RBM28 RAD23B PSMC1 RALGAPA2 RER1 TIMP2 STXBP3 ZNF83 TNRC18 PIK3CB GLUL NFAM1 TNFRSF1A GPAM MAPRE2 TAB3 NAA15 ZNF28 MAEA PINX1 RANBP6 UBE2H OPTN RXRB ZER1 POLR1B FECH SRSF8 MRRF MRPL28 SHOC2 TAB2 SH3BP2 WDR70 DIMT1 RXRA RB1CC1 STXBP2 PPP4R2 HSPA1A VEZT NRIP2 ITGAX RBMS1 PPP1R15B PTPRE TBL1X HACD3 MAPK11 HMG20A MEFV FLI1 MKRN1 RABEP1 NT5C2 NTHL1 H3-3B QTRT1 TSR2 GNAI2 TUBA4A MTMR3 EMG1 PRKCH HLX TMEM214 SAP30BP SDF2 PECAM1 NAE1 RAPGEF2 OSBPL2 RPS7 PRAF2 SP1 TSTD2 FFAR2 UBAP1 TMCC3 TMBIM1 NIPA1 WAPL TNFRSF1B FOXO3 EDEM2 PACSIN2 PLEKHG3 METTL3

Column: 41598_2017_15221_MOESM6_ESM.xlsx-GlattOut-Unnamed_169
Caption: The constructed network contained 21**5**  Supplementary Table 5
Genes (337): RAP1A WIPF2 RBM47 MTERF3 TLR1 PITPNA SIGLEC9 ZNF230 ELMO1 PI4K2B LILRA6 ST6GAL1 RIOK1 TOP1 PRKAR1A FOXO4 MCM7 PHF21A PACSIN2 OSBPL11 ZNF589 RCBTB2 MTMR2 RXRB SERTAD3 ZNF302 GPN1 ZFAND3 MME ZBTB25 SERPINA1 ZRANB1 STX3 NDUFAF4 MRS2 NUP214 MAML1 SLC43A2 MARK2 TOMM70 VPS36 DLG1 PELI2 SPOPL TTLL1 MTMR6 XPO6 DDX3X NAA30 NCR3 DCP2 NUMB WWP1 JMY CSF2RA HNRNPH1 POFUT1 NUCKS1 SIRPB1 WWP2 NPEPPS ORMDL3 RGS19 NCOA1 TYW3 SDC2 MIDN WDR20 RAC1 NAPEPLD TALDO1 UBE2N STK40 RHOH SLAIN1 RAB5C PHC2 RTN3 NSFL1C PIK3CG NUP98 TBXAS1 PSMB3 NADK GNPNAT1 PNRC1 PIP4P2 RSBN1L VPS39 NUP35 NCBP1 EXOC8 WAS TMEM161B RAB7A PDP2 ITPRIP NDEL1 HBP1 HSDL2 LAT2 OS9 ZNF37A MAPK1 QTRT1 HSPA6 USF1 VPS52 MCOLN1 PRDM8 ELP1 SDF2 USP32 N4BP2 PYGL GOLGA2 SSBP3 SPTBN1 OSBPL8 MLF2 PSEN1 MARF1 DCAF1 SH2B2 RBM26 HEBP2 UTP20 TFE3 MAPRE1 PPM1M TRIM59 SLC25A44 METAP1 PDCD5 RAP1GDS1 RAD50 ITGB1BP1 RFC1 SIRPA PCBP1 RALGAPA1 MXD1 RBBP5 UBAP1 RBM5 YPEL3 PHOSPHO1 SHOC2 ICE2 NOP56 PCID2 ZNF407 TDRD3 NOB1 ZNF586 MCCC2 TXLNG TLCD5 SKA2 PTBP3 MSTO1 DNAJC2 TYK2 ILF2 SLC25A32 TUBB PPP1R3B LAT RASGRP4 MAPK3 GPSM3 MAP2K3 RHOA THOC6 PPP1R8 MAPKAPK2 SMARCAD1 ZNF48 ZDHHC18 SAAL1 SUN1 TSC22D4 MRPL1 HACL1 FBXO38 TRIB1 RASSF2 ZNF569 MESD TUBG2 TBC1D4 LUZP1 PSMC2 IMP4 ZFP36L1 TADA1 MSL1 NIF3L1 SUMO1 HCLS1 TMC6 GAB2 RARA TOR1A SP3 SRGN ZC3H8 ZNHIT6 NT5C2 POLR2M ENOPH1 SLAIN2 USP54 TET2 NEK6 UBAP2 NEDD9 RNF10 PPP4R1 HNRNPK OXSM LTB4R PRKCQ DCUN1D4 LSG1 NDUFA5 UROS ZNF438 UBN1 TM9SF2 GCC1 NMT2 ZKSCAN3 DUS1L ELK4 SEC14L1 MBD6 FPR1 NOL11 HNRNPA1L2 TMEM126B LRP10 GRAMD1A SLC19A1 SOD2 ZNF343 VASP MTR ZNF32 MAP4K4 HNRNPA3 SNRPN STK25 GOSR2 MRPL17 RMI1 RRM2B TLE2 DNAJA3 PXK FGD3 SAP30BP MANSC1 BLTP3B ZNF681 TRPM6 PLEKHB2 RANBP1 USP9X TRMT5 PELI1 RBM45 URGCP RARS1 MEGF9 FNIP1 UFM1 PPIP5K1 PRPS2 ZFYVE1 ENTPD1 TECR ZAP70 IARS1 FLI1 EVL GPD1L IL6R SORT1 COP1 SDHB UBXN2B RERE TMSB10 RNF111 NFIL3 EP300 POLA1 NCOA5 VMA21 TAOK3 SVIL ELP4 TNIK MCTP2 KDM2B HSPA9 HECW2 MTRR S1PR1 TSC22D2 XPO4 PTAFR TPP2 POLR2K ZNF75A FCGRT GPATCH2 GPBP1L1 QSOX1 LAPTM4A TMED3 VTI1A RAPGEF2 IST1 MYEF2 RC3H1 SAMD4B FGD4 RAB10 SDCBP RASA3 SPEF2 UCKL1 NCSTN SKAP1 ORC5

Column: 41598_2017_15221_MOESM6_ESM.xlsx-GlattOut-Unnamed_171
Caption: The constructed network contained 21**5**  Supplementary Table 5
Genes (317): TIMM13 RAB11FIP3 PPM1A NUAK2 SH2D3C MTX2 SEC22C WAPL SMNDC1 PRKCD SRSF3 VIM MYO1F ZNF354C HCFC2 RBM5 MAEA GRK6 SLC25A32 PINX1 UPF1 TMBIM6 RGS2 SMYD2 MPHOSPH9 UBE2W KCMF1 QTRT1 WBP2 SERBP1 SELENOI GOSR2 UBA1 HRH2 NUP205 ULK1 NTNG2 MSN RAF1 ZNF486 MAPK1 PIP4P2 CSF2RB DDX1 ZNF117 E2F3 HECW2 POLR2M RNF24 TBC1D30 NEK7 NGDN N4BP1 ULK3 IPMK WIPF2 NPL LAT2 EXOSC2 RHOB FDXACB1 PSEN1 SVIL PEX3 POT1 USP24 REPS2 RCOR1 TCF7 UFL1 NUP160 MBNL3 PGK1 MOB3A VPS33B PRCC MFSD1 GPSM3 ADGRG3 MANSC1 ZNF552 TEX10 RAD23B XPA URI1 WDR43 UBA5 ZZZ3 PAK1 ZNF350 ITK ZNF746 OR52K2 SMARCD2 LCK PTBP3 XPO6 MTR NOL6 DNAJC24 DPH2 ZCRB1 PPM1B FKBP8 RNF135 NLRP6 USP3 MXD1 HEMK1 PXN MBP SLC35A5 KDM6A USP32 ZNF701 RBM47 NDE1 MPZL3 TPCN2 PURA RASSF3 MTX3 UBR2 DENND5A SKI PCBP2 WDR4 MTA2 ZDHHC18 ZNF777 YIPF3 TOR1A ZNF517 ZFP3 HSPA1A NCSTN PKN2 MKRN1 FRAT1 OSGIN2 TM9SF1 SIRPD SLC25A26 RYBP ZPR1 TPP2 JDP2 HNRNPK ZNF816 POLD2 STAT3 LSM11 MRPL15 KIDINS220 ZFAND3 RBBP7 RASGRP4 ZBTB47 SLC12A6 IMMP1L TMEM161A WARS2 RSBN1L NOP10 RPF2 MAP2K3 GTPBP4 RNF149 PTAFR GPR27 ZNF354A FCGR2A SCP2 SF3A3 PELI2 RBAK HMGCR ZDHHC21 TMCO4 KAT8 RARS1 GCA IARS2 RAB7A STK38L MSL1 UBE2R2 SLC25A35 FKBP1A SORL1 GET1 ST6GAL1 PARP2 TDP1 HEATR1 ITPRIP MAP1LC3B RAB11A ZBTB39 TMEM242 SYNJ1 DNAAF2 ZNF761 NSMCE4A EPS15L1 RHOG RGS19 RPP38 HNRNPDL PDIK1L ZNF45 TMC6 HPS4 TGFBR2 ZFYVE16 ZMYND11 TANK TLE4 OSBPL2 TXN METTL18 S100P GPAM TCERG1 SOD1 NUP43 IMMT ETV6 ADGRE3 TRAK2 PAK2 KCTD21 PDZD11 POLR1C GSS TSTD2 SLAIN1 ELL SBDS MGRN1 SEC31A MBOAT7 MAPKAPK5 ZNF691 TCEA1 NPEPPS SERTAD3 POLR3A SUN1 LRRC1 SF3B3 SPOCK2 NGRN NOLC1 SLC66A2 GLYR1 POMGNT1 METAP1 OGFOD1 PPTC7 TMEM209 RIC3 INMT SDCBP TBC1D14 TMEM106C NDST1 LSG1 MME NCF4 RBMX FPR1 ZNF274 PDCL3 USP5 HACD3 SDHB WAC RAB11FIP1 UBE4B GTF3C3 NAA15 STN1 UBAP1 HSPA6 PRPSAP2 NECAB2 PPP4R1 GUF1 PKNOX1 MTMR3 POLE3 NEK1 DCTD SLC30A4 PPAT TOPORS RHBDD2 PRKX MAU2 RNF111 MAP3K3 ZBTB1 PI4K2B EXOSC10 NFAM1 ZNF146 NMD3 TLR1 VPS4B NUCLEOLIN TMC8 MCCC2 ZNF644 SPI1 IFRD1 IDS

Column: 41598_2017_15221_MOESM6_ESM.xlsx-GlattOut-Unnamed_173
Caption: The constructed network contained 21**5**  Supplementary Table 5
Genes (309): USP32 NLRP1 NSD3 NFKBIA NGDN USP54 GPR108 ENOPH1 RECK VMP1 PLEKHO2 ZNF586 INKA2 PLXNC1 MRPL17 UBAP1 PPM1D ZBTB5 GPSM3 USP4 TRIM13 RAB31 RIT1 RLF WDPCP LSP1 ZNF451 CSF3R SMC2 LRTOMT IFITM2 YPEL5 ULK1 ZNF827 TRPM7 NPL HBP1 PPHLN1 CMTR2 RNF24 WDR26 MIDN ZNF831 SQSTM1 SPAG9 FTL ADGRG3 FFAR2 RALBP1 TMEM87A OS9 NOP58 WDR43 LY96 NOC3L ZNF225 UBN1 HSPA9 RNF144B ZNF765 PGAP2 ZNF25 MMAB WHAMM NIN THUMPD3 YTHDF3 NOL10 NAF1 DCTN4 NRDC PDPK1 TMCO4 MPHOSPH9 ZNF260 YY1AP1 COP1 MCTP2 PFKFB4 NOP56 ZNF181 NOL8 NEU1 DPH3 PTPRE GLIPR2 PXN POLR3C TMEM201 ELP1 DNM2 NF2 SLC12A6 NUP205 MAP3K4 TRPV2 ZNF746 TBCD SLC16A5 IVD HSPA6 UPF1 SLC22A4 ZNF593 UBXN2B PRKCQ OSCAR RNF146 RINT1 FRAT2 TMBIM1 TNRC18 TRAF3IP3 PSMB2 UBA2 PLEKHB2 POLL POP5 STAG2 MDM2 TRIOBP GRK6 TAF2 NRBF2 IQGAP1 MRM3 TMEM14A MTA2 MAP1LC3B SDCBP RBCK1 TMEM33 MARK2 SQOR NFE2 TNFRSF9 ZNF419 TMEM140 MSL1 STAT3 NFAM1 KDM6B RPGRIP1L RAB2A PHF10 TUBGCP5 ZBTB4 DDX18 NPEPL1 NCF2 IRAG1 PAIP2 TMEM167A PPP1R15A RHOG RAB7A THBD IL17RA MRPS27 LYSMD4 NUCLEOLIN ZFP1 ZNF766 MRPL3 KCTD2 SPN KIAA0040 EIF2B4 H3-3B ZNF14 JDP2 RHBDD2 OSBPL2 PXK SLC39A8 MNAT1 IARS1 MAPK3 TARS3 SELENOI OPA1 RRP15 HGS RB1CC1 WDR89 S1PR4 RPL23A HSDL2 LRBA RAB29 SAMM50 THAP12 SIGLEC7 MLF2 PPP1R12A MID1IP1 RYBP VPS4B RAC1 MYEF2 USP16 RAB3D KMT5B SNX11 TMBIM4 RPAIN PRKAR1A STXBP4 TXNL4B F2RL1 SLC19A1 MXD1 SACS TOP1 YIPF3 RALB NAA25 IP6K1 SIK3 VAMP3 USP36 NUP133 ZNF420 PPAT RNASEK RHOH PADI2 ZNF217 NCBP1 PDLIM7 PYGL RNF121 NDEL1 WDR45 RASGRP4 GSK3A THNSL1 PLB1 RGL2 PNRC1 ERCC5 DFFB EXOSC10 IER3IP1 EVL SLC26A2 MDH1 DNAJB12 ME2 FMNL1 TIMM50 PEX1 ZBTB41 SH2D1A RFTN1 FLI1 RFFL MBD6 SELPLG SMARCAL1 IMPDH1 PRRC2A NUMB KIAA0232 SNX10 FRAT1 ZNF143 STX3 MYO1F SLC71A1 SERP1 MFSD6 GPAM HDHD2 SMARCAD1 MBOAT7 POGLUT3 URGCP MVP PHC2 TRAPPC8 WDR90 GTPBP4 HSF2 TDP2 SLC25A38 SPAG16 PAN2 KPNA1 MAP3K5 PLAC8 RBM23 REPS2 RFC1 RALGDS VEGFB PCID2 RP2 HEBP2 TLR1 FGD3 TFE3 POLR3D NVL TBC1D14 ZBTB7B ITPRIP TMEM127 MRPL19

Column: 41598_2017_15221_MOESM6_ESM.xlsx-GlattOut-Unnamed_175
Caption: The constructed network contained 21**5**  Supplementary Table 5
Genes (319): SEC14L1 MGAT4A ZNF184 RSL1D1 POLR3A MAPKAPK5 IER3IP1 FTSJ1 SMARCAL1 SIRPB2 TBL1X TRUB1 FTL MKNK2 SSH2 CDC50A ZNF510 RBM5 ZNF765 NMT2 ITCH GLT1D1 RAF1 ERCC5 PPIH VPS4B POLA1 RBPJ MBOAT1 IL1R2 ZNF831 PITPNA RASSF2 ZNF143 NFIL3 METTL15 R3HDM4 ZFAND1 RAPGEF2 IMMT RUNDC1 TRAF2 IL1R1 SLC33A1 LTB4R MAST3 GSPT1 TOP1 RNF111 USP32 ENTPD5 RPE ZNF568 MOB1A RNF24 TOMM70 RALA ST6GAL1 SIGLEC5 ST6GALNAC2 KPNA4 ZNF592 RNF26 MRPS21 SPI1 SMARCAD1 INKA2 TMEM161A WDR5B MAP4K4 RAD21 MVP PIK3CG IP6K1 DNAJC16 TMEM127 HEXIM1 PAPOLA PLXDC2 SP1 ORMDL3 RHOG PYGL WDR11 FRAT2 GUF1 PDK3 NECTIN1 DRG2 ZNF17 HAL PPP1R8 SKA2 NFE2L2 FNDC3B UBE2B POLR3H PPIL3 CYRIB KCMF1 MTMR6 ZMAT2 PLEKHA1 JAKMIP2 NOL11 MRM3 HCLS1 MED25 NCF2 WIPF2 RPS6KA5 NAA25 KARS1 PPP1R3B MKNK1 KIAA0232 RNF135 SYF2 MARK2 VPS52 TMBIM6 MRPL9 RASGRP4 IDS NAIF1 IL17RA RIOK1 NUCLEOLIN PARP15 NR1H2 FGR TIMP2 STARD10 ZNF148 UBXN2B RICTOR PFKFB4 HLX VTI1A LSG1 H1-2 LUZP1 TRIM59 KDM6B DDX19A ZBTB7B MYO1F SLC44A2 TMF1 NCBP2 NUDCD3 SUMO1 YIPF6 NIT2 THUMPD2 TMCC1 RNF10 HINT3 NNT SOCS4 PPP1R10 TLR4 UCHL3 IFNGR2 NDEL1 TMEM167B HSPA9 PTBP3 MBOAT7 SUN1 PGLYRP1 MRPS9 ZFP36 GRB2 NIPA1 KCNA3 TMEM186 TTC31 KIAA0825 GTPBP4 MLX SCAI KDM4C ORC5 SUSD6 NAA30 PTAFR ZNF106 MIER1 MARK3 SH3GL1 TYK2 USP9Y UBE2G2 PLXNC1 SIDT1 NOC2L EXOG RNF146 TMEM64 GTF2H3 RPS4X SLC41A1 IFT20 MIDN NRDC MAP2K4 XPO6 RAB5B RAB8A NLRC3 PHC2 ZNF770 SP3 NEMP1 SNU13 PEX3 RAB11FIP1 RABL3 MYH9 POU5F1 NPEPPS TGFA UROS TMX3 ZNF607 PPP1R15B MBOAT2 STAMBPL1 FTO RNF125 RPL13A MOB3A NOC3L MRPS18B SLC20A2 WDR12 OR52K2 MSL1 RASGRP1 SLC25A44 PAIP2B POLR3E PURA SMCR8 TRIM16 MRS2 SLC6A6 TALDO1 FOXO4 NIF3L1 RAB8B ZMYND11 TUBGCP3 HSPA14 WDHD1 ETV6 RAB1B MIEF1 RP2 PAN3 VMP1 PI4K2B VDAC3 TMEM135 PRKAR1A GPSM3 CSNK1D RABGGTB ZNF280B RPS27 DOCK10 TMEM138 TGFB3 NECAB2 ROPN1L UBIAD1 XPO4 ZNF551 TBC1D10B FAM120A SLC71A1 MRPL35 GAB2 MAP1LC3B2 RRN3 SDCBP NUP54 OSBPL2 ETAA1 P2RY13 LYST DDX24 R3HDM1 SRSF8 NPM1 DHTKD1 TRUB2 USP12 FRMD8 SLC12A6 STX3 TMEM109 NUP133 NUP43 RARG ZBTB9 RFX1 ZBTB34 NT5C2 EIF2B5 FAABTP VASP NRAS PSMC1 RAB7A IFITM2 YPEL3 PDCD11
